Paper: PMC12870062
Source: Rummagene, which extracts columns of genes from supplementary tables. Genes are given as human symbols even where the study used another organism, and not in the table's order.

Column: 12964_2025_2618_MOESM1_ESM.docx-0-Gene
Genes (5): ACAA2 ACLY CPT1A FASN SCD
